Paper: PMC9742441 (part 1 of 2)
Gene lists read by software from the paper's tables and supplementary files (Rummagene). Names were converted to human gene symbols, whatever the organism studied; row order is not kept.

Column: Table2.XLSX-CM_merge_markers-gene
Caption: Click here for additional data file
Genes (2284): TENT5A MAZ CHCHD3 RPS6 CAP1 TMEM208 SEC61A1 CTDSPL RSL24D1 MT-CO3 PIK3R1 LOX SRSF2 ACADM UQCRQ EZH2 ATP6V0B LRRC49 TUBB2B SRP72 HLA-A EIF1AX CEP55 RPL7 LEFTY2 H4C3 VCAN KCNG1 MYEF2 HINT1 EIF4EBP2 SERP1 FSD2 PSMD2 TBCB CCDC18 UQCRC2 PFKP WNT5B C21orf58 SPCS3 PHAX AEBP1 TMEM160 TCEAL8 MAP2K1 SHC1 SEPTIN11 DBI EIF4E2 RTL8B SPAG7 SUGP2 MIF ATP1A1 CCND2 MFAP4 PGRMC1 TLNRD1 PDE4DIP SMS PSMC3 CENPU TGFB1I1 MYH11 HNRNPH1 FBH1 MCM5 HOMER3 PHF14 SAE1 CD63 FJX1 SELENOM NET1 IFITM2 ACTR2 CHSY1 CNBP GADD45A GJC1 RPS14 GJA1 UBXN1 MCM8 MYL6 EIF3G FXYD5 SPC25 SNTA1 ATP5IF1 TBX18 MLIP SLC39A6 APH1A CDC42 SKAP2 NASP NME4 PPP2R5C CEBPG OAZ2 DLGAP4 RPS13 CSRP1 PPP1CC PSMB7 DPYSL3 DENND5B SF3B6 POP7 LAPTM4A GGCT C1orf21 KRT8 SPTBN1 BMP7 ACO2 FBN1 GSTK1 CIRBP HDAC2 EIF4G2 ALYREF SEZ6L2 KHDRBS1 ZNF431 MRPL41 ASB2 LRPPRC TBC1D4 UQCR10 C7 PRAG1 RBBP7 MPV17 SNX24 XRCC4 ACTC1 CORO6 NUCB2 ZNF106 ECI1 RAB33A DERL2 EEF1D NOB1 ANP32B NEXN ARG2 RAD23A GDI2 TPBG RNF115 LIMD2 RAB31 PHLDA3 ACP1 NDUFA5 RYR2 TMEM165 ILF2 PARPBP RPL15 UFD1 RMI2 COL25A1 THY1 COL2A1 RPSA KXD1 OBSCN SNX5 LSM7 ADD3 TLN1 VCP VEGFB PRKACA B2M EDN1 IFI16 MBOAT7 SLC16A1 CTNNA3 ALG5 ETFB UBA52 EDF1 YRDC IFT20 MYBPC3 ITPRID2 NT5DC2 SAT1 RPS11 FUCA2 H1-0 PPARGC1A MYC LIG1 SH3BGR NDC80 HYAL2 SEMA3A KIF13A MT2A HNRNPA0 NOP10 LIMA1 PXMP2 LIPA RTL8A H3-3A KIF20B UBE2L3 COL18A1 RABAC1 TRAPPC5 SELENOW AKAP6 TPM1 DNAJC3 NOP56 TECRL BUB1 HEY2 F2R HNRNPA2B1 SRSF7 PTBP3 ZNF706 ANK3 LSM4 TNNI3 RPS27A SDC2 RPL27 NTM HNRNPH3 HIRIP3 ARHGDIB FAM114A1 SH3GL3 CALD1 CISD2 MAGED2 RASGRP2 TLCD2 B3GAT3 ANXA1 MTHFD1L CENPA LSM3 ARPC5 ICMT H2AZ2 XIRP1 LAMP2 MEIS3 HRH2 PIMREG SMARCC1 MYL9 RPL31 CITED2 CMSS1 EMC10 SLC38A1 APOBEC2 PRDX6 ATF3 TMEM230 CLIC5 PAPSS1 NCAPD2 FXYD6 MPHOSPH9 AHNAK2 PLEKHA5 SDCBP TCEA1 THBS1 NDUFS7 ALCAM MCRIP2 COX5B TNNI1 RAB5C KIF22 KIFAP3 MCM3 FAM89B ODC1 MMP23B SULF1 SMIM14 CDV3 PABPC1 EFNA5 CRYAB IFI27L2 TP53I11 SFPQ EPRS1 CBX1 ESD ITGB1BP2 NUF2 CD276 DKK3 FHL2 HAX1 NDUFB5 RPL26 CDC42EP5 CXXC4 TACC2 H2AZ1 LAMB2 TSPAN14 TARDBP MIS18A TAF1D FERMT2 ID1 FXR1 BAZ1A SNAP23 SLC3A2 CCNB1 SERPINE1 TJP1 SNCA FGF18 PPP1R14B CST3 LAMB1 ZWINT COMT DNAJA1 LITAF HNRNPA1 RPL35A ARSJ TGIF1 ACLY ENDOG LHX2 SHROOM3 TCAP STRIP2 COA1 TOP1 CDK4 CHEK1 ATP1B1 EDIL3 CCDC88A RAB13 SH3PXD2A KLHL21 SMYD1 SRP9 CNN2 SF3B2 KIF14 CHAF1A PDGFD MARCKSL1 UBE2C SCAND1 XRCC6 P3H1 PPDPF TCP1 MYLK3 H3-3B ATRX BUB1B ENTREP3 KDELR2 C12orf75 ATP2B1 IGFBP7 RPL17 EFNB3 IFRD1 EIF1B LGALS3BP ATP1B3 DDX5 PPP1R15A LMAN2 JAGN1 SET REXO2 CCT6A WASF1 LRRC75A CEP78 HDAC1 ID3 CTBP2 MCFD2 ELOVL1 DZIP1 RHOA CRIP2 WBP11 SLC25A12 CTSB GTSE1 HYI RNH1 LARS1 BARD1 SMCHD1 RPS10 MYL3 LBH NEK2 MCCC2 KNSTRN MT-ND2 FERMT1 RPS20 EPHB2 TGIF2 CYP51A1 TTK NFE2L2 FGF12 UNC45B PROX1 TFDP1 H2AC25 HBEGF TSEN15 RPL24 COX17 HIPK3 CALM3 MMS22L ITM2C SARAF MGST1 VAPA G3BP1 TNC TMSB4X ZNF428 FITM1 XRCC2 CDC6 ACTB FOXP1 PLK2 ARHGAP1 NENF FAM177A1 CCDC50 KLHL5 G6PD PLCXD3 TAGLN CEBPB SDHA HP1BP3 TAGLN2 DGKI EIF1AY CCDC59 HNRNPM ADSS2 JPT1 RFC3 HMGCS1 BAX SELENOK TUBG1 BZW2 TFPI2 NDRG2 SPDL1 CENPK TM9SF3 ATP5F1B GNG11 HNRNPUL2 CBX3 KRT18 SDF2 CYB5B MEX3A LMOD2 DTD1 FDPS JUNB LAMTOR1 NOP53 TPD52L1 TRAM1 ITGA2 ARPC5L HM13 NSD2 ETV1 CIT SESN2 MKI67 ACTN1 HIPK2 SH3GLB1 OXCT1 FABP3 CDK2AP2 TXNL1 NIPSNAP2 DMPK DLK1 TWF2 SUB1 NDUFB7 TCEAL9 SRSF10 PPP1R14C ITGA7 SUMO2 PRSS23 CERS2 POLR3D MYO18B RPS23 H1-10 IFT25 AP3D1 NPNT FNDC3A GNAI3 FREM2 MT-ND1 TRH FKBP14 RPL30 RPN2 CCDC141 ENAH SPHKAP BCAT1 LAMP1 POLR2K PAM16 IL13RA1 PPA1 NIPBL PPP2R1A LONP1 TNFRSF1A CDKN3 HSPE1 SFXN4 APOE CKS1B TMSB15A RPS19 MCL1 BRK1 PTRHD1 RBM38 ATP5MJ NQO1 BST2 HERPUD1 IL32 LDLR ATP5MF ANKRD1 SEC11A BMP2 MACROH2A1 VMP1 RPL35 SELENOS NDUFA8 PAWR TGFBR1 MANF SCN5A PSMA4 RIF1 ARL6IP1 IARS1 BIRC5 GINS1 MED10 ENO1 UQCRC1 RAN COX14 RBM8A PSMB2 QPRT PBK ORC6 SYNM LMCD1 ERBB4 CERS5 AKR1B1 RALA NDUFB2 GPX8 HRC CXADR TCF4 TMOD3 TUBB RTRAF PITX2 COTL1 BSG PTMS SYNPO2L SRA1 PLXNA4 MCM4 FABP5 CAPN2 FAF2 CNOT10 PAPPA BASP1 CDK1 TRIR CLSTN2 EBPL SYNGR2 TMED2 MND1 PRKDC CSRP3 PHF19 FANCI PRPF40A PCYOX1 PDLIM3 CRABP2 TRAF4 XPOT DMD CISD1 SEPHS1 ISOC1 CCDC3 FGF13 ADAM19 RAD51AP1 RNPS1 MAP1LC3B TSPAN9 VASP PCNA TMBIM6 RNF7 COL5A1 CENPH TRA2B DHX9 IRX4 S100A16 NDUFV1 SLC25A4 NRBP1 TP53I3 CGNL1 CYBA CDH13 RAP1B PSD3 COXFA4 CDC42EP1 EIF4A2 TMEM147 SPC24 TNNT1 FHOD3 E2F1 PRDX1 NDUFB10 UBE2V2 SRP19 PDIA3 CMTM3 ENC1 COPS5 DLAT AURKB XRN2 ADGRG6 TM2D2 GAMT ATP2A2 CRIP1 SFRP1 TMEM65 ECE1 MAPRE1 SSB MMP14 INHBA PRR11 ARLN GBA2 SYT1 CYFIP2 CDH3 HMGB2 RABL6 SCP2 GNB4 LPP IFT52 BIN1 POLD4 TPGS2 TRIM63 MYL12A ELK3 MAP3K20 JUN PDGFRB ARHGAP23 ORAI2 SYNCRIP GNAS TNNC1 RPL18 PKM SSBP1 IGFBP3 ACTA2 CCT3 RPS27L TMEM97 ZWILCH PPP4C CPNE2 RPL14 PBX1 HNRNPA3 TUBA1A DDAH2 DNAJC8 PTBP1 P4HB ATAD5 ACOT11 TSPAN3 KLF3 RAI14 MAST4 RTN4 SACK1D DPM2 SCMH1 H2AX PTTG1 SRSF3 DAAM1 FXYD1 NECTIN2 FKBP3 PSMA2 RPL36AL TYMS TMEM258 DACT3 CREB3L1 ERBB2 CD81 TSPAN32 DNAJB11 TMEM50A IDI1 PSMA5 TXNDC17 HES6 CPAP ATP1A3 DAD1 MSH2 RCAN2 HSBP1 OS9 KRT19 CHCHD10 NID2 DCAF6 COX6C PGRMC2 FANCD2 TANC2 ATP5MC2 NUDT1 VEGFA POLQ EIF5B ADAMTS6 MYL2 POU5F1 RPA3 PDCD6 P4HA1 YWHAB SLC7A5 COL1A2 HEBP2 RASAL2 EPB41L3 RPS6KB2 RPS15A FRZB PRKRA PDLIM2 HLA-B SPSB4 POLR1D TNRC6B SSR4 CCDC69 HSPB3 CBX5 UACA PFDN1 PSMB6 RARS1 PRC1 ARPC3 UQCC2 NCAPG2 CRELD2 SCAF11 SNX3 PPIA GYS1 ATP5MK RFC1 SHMT2 ADH5 RTL8C GHITM CDKN1C APEX1 DPF3 COPZ1 STRAP RPS21 HDGFL3 LASP1 PRADC1 TGFBI HNRNPK CDC25B CLDN6 PPP1R18 MAFG POLA2 SMIM30 PTN CDCA8 RHNO1 PRKAG2 ATAD2 MASP1 ETS1 GSTP1 LDHB CCT8 PCM1 TSC22D3 SELENOF EID1 SUPT4H1 MPC2 CORIN EIF3H KLHDC7B RPA2 PGD LMNB2 MDN1 ACTG2 NDUFAF2 PDLIM1 RPS16 RPL29 TRIM54 DYNLL1 MMP2 SKIL PFN2 NDUFA2 SAMD4A TALDO1 NDUFB9 ITGA3 RPS15 APMAP TTYH1 S100A13 UBE2N GNAI2 CARS1 SEC24D TCEA3 DNAJC9 PSMA3 KLHL3 RAC3 TERF1 PPM1G KLHDC3 TPI1 SPINT2 MACF1 DKK1 MYH6 POLE3 AHNAK NAV1 GGA2 AUP1 MYLK SKA1 OCIAD2 RPS3A SNRPF TRIM28 WDHD1 PLAT RAB4A ATXN1 GOLT1B BPTF MYH7 YWHAQ VRK1 CRTAP ATP6V0E1 RPS12 SRL SVIL SPRY1 PLPPR3 VDAC2 GJA3 RAB34 GPC1 PRKAR1A DYNLL2 RHOD FRMD4B RPL18A SULF2 NDUFS1 APP CORO1B TGFB1 ZYX HEPH SURF4 HOXB2 ARPC1B CDC34 KTN1 TMOD1 RRM2 CTNNB1 DNMT1 HSP90B1 ITM2B DHCR7 KCNH2 MORF4L2 RPL22L1 KIF26B TTL HSPB1 ECPAS ARHGEF40 CKAP4 RPL7A MYOCD LSM2 ANXA5 HIF3A APCDD1 TK1 COL11A1 GABARAP PWP1 ATP5MG MYH10 EMP3 NARS1 VASN DERL3 WTAP UNC5B ERP29 MSI2 MAGEF1 MT-ATP6 PXDN NUCLEOLIN MARCKS TCAF1 NACA PRNP AP1S1 SEL1L ZBED11 TPM2 MCRIP1 CD164 ROBO1 VPS25 LAMA4 SLC1A4 CLNS1A USP1 ARF1 RCOR2 OGDH NICOL1 CCDC14 GDF15 TSPAN4 SPCS1 ATP5PB KIF11 ANP32E ERH MCM6 BRCA1 NAB1 MTUS2 HACD3 NUSAP1 TNFRSF12A LRRC59 RNF145 RPL13 GCNT2 PDLIM5 EHD4 GPI MT-CYB PGP PGAM1 UQCRB POMP DLC1 ARHGAP11A MMP15 ATG101 ATP5MC1 NES FSCN1 STMP1 PCDH10 YIF1A IDH3A FBXO32 ZFAND2A ST3GAL5 ACOT7 TLCD4 PLPP5 PHLDB2 PSMC4 FAM50A RBBP4 FBXO5 SOBP FADS2 GADD45B CLSPN SEMA6A RPL39L DDX6 HADHA CAVIN1 G2E3 FKBP10 AIF1L YWHAZ TMEM106C HAT1 NDUFA1 CKM MYH9 CALB2 SOX4 POLR2A RHOQ CTSL FZD2 TACC3 PRICKLE1 SINHCAF JTB UFM1 RPS5 SUZ12 RPL19 TFPI BFAR EEF1A2 MDK RPL13A YWHAH UCHL1 EMC9 HSPG2 ATP5PO TMBIM4 CELF1 CADPS GNB2 DDX46 CDC25C ADSL ZNF581 HLA-C MPC1 HSPD1 KNOP1 PTGR1 PFDN4 AXL SESTD1 MDFI C11orf58 UQCRFS1 HNRNPAB ITGA1 NCAM1 ENY2 DHFR SIPA1L2 IKBIP SSH2 UBE2I FN1 DDOST LDHA CDC20 HEG1 LRRC8A DIAPH3 FAM107B ECT2 NNT SCUBE3 B3GNT2 SEC61G NUDT4 EIF3E UGP2 SMARCB1 VKORC1 POC1A SEPTIN7 DAB2 HMGN5 NDUFS5 BZW1 HMGB3 LRRC10 INAFM2 RBPMS CCDC85B RPL27A BEX3 PAFAH1B3 PTMA PDGFRA NECAP2 EIF1 EIF4EBP1 ACAT2 NREP POLD1 MT-CO1 GNB1 SOX9 ATP6V1G1 TAC1 MAP1LC3A GGH EIF4A1 APRT KDM6A PLN MFAP2 LUM RBFOX2 EIF2AK4 CLIC1 HMMR ASPH TXNDC12 SRP14 CREG1 PCBP2 TLE4 SIPA1L1 RACGAP1 PFKM KHSRP ARID1A PKIG NEU1 FEZ2 DPYSL2 NDUFS6 MT-ND4L NPTN ATF5 VCAM1 EIF2S2 NIBAN1 RFTN1 GPX3 PELO UBE2T ATP5F1D TMED9 SPATS2L AURKA SNF8 PEG10 FOXO1 MYRF ADGRB2 PLIN3 DTL RBIS CLU FSTL1 RND3 DHX15 NUP62 RPL23 SLC1A5 AKAP13 TRIOBP RPP21 PPFIBP1 RNF150 PDHA1 PRDX2 SKA2 DBF4 UBXN4 PIF1 RHOC CDKN2B GINS4 HMGN2 CALM1 RRAS MELK TIMELESS ZNF519 POLR2G HDGF CCNA2 CPEB4 GOT2 BUB3 VIM HOXB4 MATN2 HMOX1 SORBS3 COL6A2 NECAB3 MAP1B LAMP3 FBXW5 BCL7C CMC2 CNN3 LOXL1 RPL3 MCM10 RBCK1 CD59 RBM3 NEDD8 CDC37 IGFBP2 DHCR24 NKX2-5 FLRT2 WSB1 FOXM1 RUNX1T1 SEC62 ANLN MYO10 TES LMO4 NIFK CREB5 GJA5 CKAP5 HSP90AA1 PFDN2 KIF5B BEX2 NRP2 CPE PEA15 DNAJC15 SNRPE ABRACL ST13 CKAP2 RPA1 DENND1B LAMA2 SLC25A5 TCF21 EMP2 GPC3 NDUFS2 IRS2 COL9A1 TOMM20 ZPR1 PPIF MICOS10 TWF1 BDNF SSR3 GFUS MEA1 IER3 MT-ND3 TXNDC9 NTRK2 SLC50A1 PTGES3 SKP1 POLR2L TIMP3 RBP1 SNRPG CDC42EP3 ANGPT1 SLC25A6 EDNRA SYNE2 ACTR3 SLCO3A1 SSR1 EEF1B2 CAPRIN1 COX7A2L TIMM9 SEMA5A TSC22D1 ASPM NSA2 PARVA MZT1 THBS3 PTPRK LIMCH1 PSMB3 GADD45G HTRA1 PPP1R12B EMILIN2 CIZ1 HMGA2 GLRX RAC1 SPARC GAL DCAF10 FNBP1L CAB39L USP13 CD99 TUBB3 INKA1 GHRH SEC61B USP28 TPM3 ARPP19 DEK GULP1 TNK2 RGS2 TLE1 UGCG OLFML3 ACTN2 CREM RFC2 SELENOH CXCL12 ARPC4 TTC3 NONO SLC39A1 SGO2 OSTC NPPA CBX4 PNKD PRDX4 TRMT112 CEBPD UTRN KIF4A TSPAN5 WIPI1 COL1A1 TIMP1 GPRIN3 CARHSP1 RBM24 KCMF1 PALLD TUBB2A ATP5ME LGALS1 MTCH1 ARID5B NUDT3 MCM7 LIMS2 SMC4 STK39 HEXB KIDINS220 EFNB2 CD9 SGO1 CXXC5 MRPS2 FBXL7 RPS24 ADPRHL1 TNFRSF19 PDLIM4 RAD21 PTGES3L HACD1 NFATC2IP PTPRD GUK1 RRBP1 CENPW EIF5A RPL22 PSMA7 IFITM3 BMP10 DDIT3 MICAL3 RPS18 PCGF5 CELF2 MID1 SCD PLAU KCNMA1 DSN1 HIGD2A RELN HIF1A TMEM54 COL4A2 FHL3 PGAM2 WEE1 PLA2G12A RECQL RFC4 FNIP2 CYCS POLE BLVRB CSTB TMCO1 PHTF2 FAM32A EGFL7 JPH2 TRIM55 DAXX RPS2 TGFB2 TEAD1 SPTAN1 RPL10A ATP13A3 SLC20A2 CKB SLC39A10 IDH1 MT-ND4 MYL7 UBE2M FOXC2 HNRNPUL1 ADCY5 ATP2C1 TMA7 MDC1 UBC RBM20 TMEM59 LDB3 ERRFI1 SMC2 LMAN1 FASTKD1 PLK1 IQGAP1 KIF18B PALM2AKAP2 ECI2 ATP5MC3 SRSF1 CNPY3 SDF2L1 SFT2D1 GOT1 TM7SF2 NRP1 ADAMTS9 PYCR1 AP2S1 BSCL2 CALM2 STMN1 CFL2 ITGA5 MAP4 JAG1 CCNF ITSN2 IPO9 GYPC EBNA1BP2 ANXA3 MIS18BP1 SMC3 CIP2A CNTLN KIF2A WWTR1 DCAF13 DUT RPL6 WDR54 IP6K2 SPP1 RNPEP PPP1R3B CNPY2 SYPL1 DNAJC1 HJURP LAGE3 TLE5 MKNK2 COX7B GTF2E2 PKN1 ISOC2 CASZ1 FAM162A HES4 TMEM87B SLMAP TGM2 PHLDA2 HNRNPR COL3A1 RPL8 PAM CD24 STARD4 MAF1 ANAPC16 CNIH1 THRAP3 SERPINH1 TTF2 ALPK3 PMAIP1 VWDE KIF23 BAMBI SSRP1 NEBL HSPB7 NUTF2 HOPX SHISA5 TOP2A IRX3 TXNRD1 KLHL31 PHKB CNN1 RPL21 POPDC1 CRK TRIP13 CAMLG MAD2L1 CADM1 CCNI MTHFD2 SLC7A11 ESRRA NOTCH3 GTF2H5 GLT8D1 LMNB1 PPP1R1A IGFBP4 YBX3 FLNA LNPEP COX6B1 MPZL1 CNRIP1 ABLIM1 YBX1 SNRPA1 LMO7 PGM1 DENND5A PHIP KIF1A FKBP1A MPG ITPR1 FIGN FAM78A AP3S1 MAD2L2 VCL HMGB1 AMOTL2 RSL1D1 CAMK2N1 ANXA2 NAV2 MYADM CTNNAL1 GLIPR2 GLUL UFC1 TSEN34 CENPM ASS1 DDT FBXL22 HYOU1 CCDC80 CMTM6 DDRGK1 PTK7 EEF1A1 MESD MYOZ2 CDC27 STRIT1 PARM1 RPS26 OAT RANBP1 LTBP1 CTSV RPS25 MAL2 SNAI2 CS DSC3 UBE2S RPL12 SHCBP1 MVD ENTREP1 MYZAP PSMB5 FHL1 GUCY1A1 POPDC3 MITF PICALM RCN1 NNMT COL4A1 SCARB2 BTF3 MCC ARL4D DEPDC1 LBR CFAP36 TSPO FAM89A RPS8 XBP1 PFN1 YIPF2 MYBL2 NME1 FEN1 NANS JPH1 NUAK1 SEM1 CACNA1C ARF4 B4GALNT3 MT-ATP8 HNRNPU FBLN2 STOML2 ATP5F1E OPTN HADHB PPIL4 TXN SNCG NCOA4 BCAM TIMM8B RPL34 HNRNPF KMT5A C1orf198 IGF2BP3 DUSP1 MCM2 ABLIM3 CAP2 ID2 DIPK2A CALU S1PR1 SMC1A GOLM1 RPL9 RNF207 ISG15 RAMP2 MYL4 EVA1B SLC25A23 SEPHS2 SNRPD1 PNP RPL41 COX6A2 AKR1A1 PPP1R14A METTL9 HAND2 EI24 DLGAP5 GNPDA1 TRAPPC2L KIF20A GTF2I CCN2 SIRPA PON2 RHOB MPRIP HK1 EZR MYL12B FAM217B NPM1 HSPA5 COX4I1 SSR2 VAT1 SUMO1 NFIA HIGD1A RPL38 IDH2 ILF3 ERG28 CCN1 FBN2 ALPK2 PYGM CD44 XRCC5 MEST PAICS PKP2 CENPX PSIP1 AKAP12 TKT DHRS7 CENPV ZEB2 ECH1 YTHDF2 COL5A2 ATP6AP2 YIPF3 RPL23A P4HA2 MB AIMP2 MTDH RCN2 DUSP14 CCNB2 MYH7B SLC52A2 ASF1B PLEKHA7 RPL5 CRIM1 COPS9 SPAG5 TJP2 TROAP SERPINE2 ARHGAP19 EAPP PHLDA1 ENSA NPC2 RACK1 COX7C BUD31 FLNC WDR6 ANXA6 SNRNP25 LAPTM4B MASTL ZNF714 DDX39A SESN3 KPNA2 TPRKB CDK2AP1 ACAA1 SYF2 MME NUCKS1 CENPN ARL6IP5 MAP4K4 DDX21 GMNN CCT5 CENPF UBA2 CDT1 RPL37 RGS5 SH3BGRL3 FCGRT RNF187 ACTA1 NPPB RER1 PDCD2 BCAP31 TIMM10 SLC8A1 TMSB10 PYGB SQLE RNASEK COPB1 PLS3 ATOX1 UBB LGR4 CCPG1 PSMD12 MEF2C RPL10 DUSP5 AP2B1 EIF3M ZNF738 CACNA1D EIF3F NHERF1 CACYBP PITPNM1 GNL3 PLTP WARS1 TMX1 ZFHX2 SMARCA4 ULK4 CDH11 PSMB1 TUBA1C ABAT TUBA1B PCDH18 PSAT1 CPVL BTF3L4 PRAF2 XPO1 COX5A CTNNA1 TOMM5 CSRP2 QKI DNAJB1 CETN2 POSTN IRX2 PGM3 WNK2 HSP90AB1 EPB41 P3H3 ITGB1 FBLN1 RPL36A HNRNPD RAB32 RDX EEF2 SHD ZNF580 STMN2 IVNS1ABP TNNT2 CAST DUSP3 FLNB SMARCA1 PSMG1 SLC7A1 PRELID1 SLC44A1 PCDH7 SGK1 KDELR3 PNRC2 HMCES SNRPB2 CNIH4 LURAP1L PGLS PPP2R3A MDH2 MSH6 SCRG1 ACTG1 DTYMK G0S2 CDCA5 KIF2C PPIB RPLP0 S100A10 MT-CO2 KCTD12 EPHB3 FILIP1L DDIT4 SPCS2 ATP5PF UPP1 DCAF7 TXNDC5 ZNF703 MZT2B SERBP1 DEGS1 SORBS2 SNRPD2 IGFBP5 MPST PRSS35 SH3D19 KIF18A CENPE AGL BMP1 TPM4 FRMD3 GINS2 ISCU ADISSP CAMK2D KLHDC8B ANAPC11 TOPBP1 SRSF9 SLC25A1 UQCR11 KNL1 TRDN JPT2 NDUFA3 PPM1K TTN PSMD8 HSPA9 LPCAT4 NUPR1 GNG12 RTKN2 ATP5F1A PSMG2 CDCA2 SIAH1 ANP32A RPL4 RPLP2 PCOLCE BRCA2 PIN1 NCAPH PDK1 OSBPL8 PLXNA2 HDIP1 PAK2 MEIS2 RPL28 MAB21L2 PARP1 C1orf105 DDR2 RPS4X PTPRF ADAMTS12 POPDC2 YIPF5 FKBP4 COX8A PARK7 SORT1 CLTA SH3BGRL SIVA1 RPS7 NPEPPS DAG1 MLF1 SLBP PPP1CB LRATD2 IDS RRM1 GP1BB NKAP CDK5RAP2 CFL1 CACNB2 QSOX1 SAP18 DYNC2I2 RBMX UGDH HAPLN1 TUBB4B RHOBTB3 PDLIM7 TIMM44 HELLS SERPING1 HMGN3 MPHOSPH10 MYDGF FTL TMEM179B ADAM9 PDPN XPO4 HABP4 UBE2J1 TRIB3 DCBLD2 RAB3IP RANGAP1 MDH1 CHLSN ERICH2 NCAPH2 SMPX MFGE8 S100A4 C12orf57 ARPC2 PHACTR2 FUS HEY1 PDIA6 FZD1 FILIP1 LSM8 KRTCAP2 BMP5 TAF15 RPL36 SQSTM1 MYOM1 GYG1 LIMS1 MXD4 TMEM245 GSTO1 PHF5A ITGA8 CDC25A FKBP7 SOD2 WNT5A EIF3D EIF5 RNF181 TRIM24 UHRF1 NAP1L4 MMP16 CMYA5 NCAPG CHCHD6 RPL11 SNRPB HNRNPDL ATP1B2 LY6E TPT1 SRM RPS27 LPCAT1 NUDC NDUFB1 LRR1 TMEM219 SEC11C MAGOH GDF11 PSMA6 BEX1 RBPMS2 RPL39 RPLP1 TMPO EWSR1 MLLT11 ADGRA2 ARHGDIA YES1 WASF2 CCDC34 HSPA8 CHD4 FGD6 SUMF2 EIF2S3 CSE1L UQCRH IER2 MRAS PSMD13 LSM5 ZFAND5 ACTN4 CKS2 CHAC1 EIF3I UAP1 BACC1 PXDC1 SLC9D1 ITGAV OAZ1 TPX2 IMPDH2 STIP1 SFXN1 EMC4 KIFC3 TBCD BNIP3L CYSTM1 TMEM88 TMEM35B KPNB1 ADRM1 AASS GNL1 DGUOK DNAJB9 ENO3 DGKH RPS9 MEAF6 HMGCR MAGED1 TUSC3 KLF6 BOD1 FRMD6 HMGA1 STAG2 EHD3 MT-ND5 PRRC2C PKMYT1 ADI1 IL6ST KDELR1 MLEC MGST3 RHOU CKAP2L CALR HMGN1 TUBB6 FTH1 M6PR SEPTIN6 GLIPR1 DAP MTX1 DNAJB6 NT5C2 PCLAF FAU S100A11 COX7A2 GCLM GFOD1 SAPCD2 ADAMTSL4 CDCA7L YARS1 LARP6 RPS3 ITSN1 IGF2BP1 MSN RPL32 CAPZB MXRA8 GLOD4 PDIA4 FOXC1 PCK2 RCSD1 PLIN2 HLA-E CDCA3

Column: Table4.XLSX-velocity_top_300-gene
Caption: Click here for additional data file
Genes (294): LAMP3 TNFRSF10B PALM2AKAP2 WWTR1 BCAT1 USP13 PTTG1 SIPA1L2 SCN5A MYLK3 POPDC3 SORBS2 MYO18A LRRC39 PPFIA4 HIPK3 COL5A2 DMD TECRL NEXN DLK1 ANXA1 FOXO1 TRIM55 CMYA5 MLIP ULK4 ENO3 RBM38 DEPDC1 ASF1B CCDC69 RASAL2 CHCHD10 CNTLN ADAM11 NPPA MDN1 MYBPC3 CDC20 ACTG1 EMILIN2 PDK1 KLHL31 DDR2 FBXL7 NREP BMP7 FRAS1 TSPAN32 NCAPH CCDC141 JPH1 SMPX PDIA3 MELK ADCY5 TBC1D4 SNTA1 DAAM1 SRL COL2A1 SLC7A11 TROAP MAPRE2 GRHL2 TRIM54 KIF26B HIF3A INPP4B PROX1 CHRM2 E2F2 ALPK3 RFTN1 WARS1 MEF2C CACNB2 CENPK CENPU PDGFD SPP1 DGKI LAMA2 FSD2 GPAT3 ADAMTS12 NEBL LMOD1 KCNH2 ADAMTS6 MYL4 HCN4 RAI14 MYOM1 GPRIN3 MYH6 JPH2 FAM78A ALPK2 MASP1 HMCES HRH2 B4GALNT3 EPHA4 TRIB3 SLC1A3 ANKRD1 AFAP1L1 MMP9 A4GALT MGAT5 TMEM63C TFPI VGF FILIP1 PKP2 BMP5 DAG1 MEST ASS1 TACC2 TCEA3 SYTL5 FBXO32 MATN2 LDB3 CORIN LGR4 GSTO1 CDC42EP1 LIMA1 PPP1R12B IDH2 PPP1R14C RBM20 SLC22A23 WNK2 ERBB4 RCSD1 ADCY6 PBK SYT1 MTHFD2 CADPS WNT5B ABLIM1 GCNT2 ACTN2 FNIP2 LRRC49 AGL PSAT1 PDLIM3 ESRRG NCAPG GOT1 CXXC4 SORT1 ITGB6 TTN SEZ6L MYOCD GRIA4 MYH7B VCAM1 NAV1 TMOD1 AASS RNF150 FN1 MAN1C1 HHIP PRC1 FBN1 DNAJC15 CEP55 UNC45B KIF18B TGFBI STK39 POPDC1 SLC16A12 SYNPO EHD2 SPATS2L RELN FHL3 SEMA3A MCC MITF LTBP1 IRS2 ATP13A3 EPB41 ARHGAP31 NID2 EHD3 HSPG2 ABLIM3 CLSTN2 BLVRB CACNA1C PIF1 RAB25 SPHKAP LMO7 TNNT2 NUDT4 DLGAP5 SLC8A1 C1orf105 ETS1 PRKAG2 VCAN SCUBE3 CREB3L1 CLIC1 EPB41L3 PLN CTNNA3 PDLIM5 SH3GL3 CPEB4 TBX5 MT2A UGDH ENTREP1 FBXO40 CKMT2 PDGFRB FHOD3 USP28 ACOT11 RYR2 DSC3 MYO18B NTM SLCO3A1 EMP2 CALR NCOA7 CACNA1G SMYD1 RBM24 PLCXD3 PLXNA2 SLC5A1 SH3PXD2A RNF207 S100A10 SULF1 SPAG5 GYG1 FREM1 TRDN MTSS1 LIMS2 COL18A1 SAMTOR COL3A1 FOXM1 MYH7 TKT MKI67 P2RY6 ATP2A2 UNC5B SPTB TLCD4 EDIL3 ASB2 RAB3IP KIF20A AKAP6 SESN2 ELAPOR2 TFAP2A USP2 SPTAN1 CASZ1 PLK2 ADPRHL1 AKNA SH3BGRL PPP2R5A SIRPA HOMER1 STRIP2 YPEL2 PTGIS IFI16 NRP1 SH3KBP1

Column: Table1.XLSX-iPS_merge_MAST_0-Unnamed_0
Caption: Click here for additional data file
Genes (414): TUBA1C MKI67 GLG1 PGK1 NOTCH1 PRMT1 PLAAT3 MTDH CYP51A1 PSMB6 IMPDH2 SPRY4 SLC25A3 RNF145 SRP14 TALDO1 UBB CALR NARF MT-CYB VCL PRDX1 GSTP1 EPHA1 ACTG1 RNF5 CCT6A QSOX1 CSRP2 ANXA2 NUCLEOLIN UBE2C HNRNPM SPTBN1 TCEA1 CCT3 ID3 CCNB1 TUBA1A PAPSS1 EIF4E PKM ANXA5 SAP18 NLGN4X MT-ND4 CCT5 SRP9 RND3 PSME1 HNRNPA1 CCDC88A TUBB2B IQGAP2 VCP ATP5MF ACACA H1-10 SEPTIN7 NUDC DNAJC8 PDHB ENO1 NDUFA3 VCAN XPO6 HMGB2 PTPRZ1 RTN4 MRPS9 ITGB1 PDIA3 SERPINH1 SELENOP SLC38A2 AKIRIN1 BOLA3 FEZ1 NOP53 PTPRG MYC PSMD4 RPN1 ATP2A2 VIM PSMD6 PNRC1 BASP1 TMEM245 MTA3 GJC1 RCN1 ATP5F1B CD46 TUBB3 CANX SERPINB9 SLC3A2 SLC7A5 NPTX1 CDC20 BUB1 FRAT2 CKS1B RPN2 EIF4A3 IRX2 RAN HSPA5 PRDX6 SSBP1 MAT2A RAB13 GOLGA4 FKBP3 SLC39A14 HSPA4 DDX39B PSIP1 ZFAND5 GLUL SHC1 HSD17B12 FKBP1A CYCS EIF4A1 UTP18 TUBB KPNA2 GLRX3 HNRNPAB KAT7 TMSB4X LDHB CDCA7 ITGB5 FXR1 ANKRD11 STT3B GNAI3 KIF5B HSD17B4 CFL1 DPYSL3 ATP1A1 PCNA HSP90B1 PTGES3 SREBF2 SEC63 FAM222B MOB4 MYL12B MT1X EIF3L PMF1 TMT1A ERBB2 OAT DHCR7 SLC25A36 SLC1A5 OCIAD2 SLC38A1 NANOG APP ANOS1 ADH5 SNRNP70 SPRY2 SQLE ASH2L CALM2 EIF3K DYNC1H1 EIF4EBP2 HSP90AB1 MT-ATP6 PSMB1 NPM1 MT-ND2 UBC SSR1 ACSL3 RRBP1 HNRNPA0 PCDH18 RAB11A SLC2A1 RANBP2 PCDH1 PSMD2 DCAF13 CCT8 IGDCC3 ACTN4 RDH11 LRRC8A SLC39A10 NDUFS2 ATIC SRM GRID2 LDHA CCND2 EEF1A1 KPNB1 EIF4A2 SPTAN1 PTMS SRRM2 SCD TMEM64 HMGCR TAF1D AUTS2 AK4 SLC25A6 SLC4A7 ATXN10 FADS2 APEX1 PDHA1 NFE2L3 VPS26A COPE CDK1 LMO4 USP9X CDC123 MT-ND3 KTN1 FTH1 COL4A2 RBM47 PSMC3 CHPF THRAP3 KIF5C TCP1 SLC2A3 TUBB4B CRABP2 CALU ASS1 SEPHS1 CCNB2 PSMC4 FLVCR1 CDK2AP1 ITPR2 SNRPF SRSF3 ODC1 BOP1 TPI1 MT1G ARHGEF10 CXXC5 SC5D SLC16A1 MMP2 ETV4 TXNL4A YWHAZ SEMA6A RPL13A ID1 DCBLD2 DUSP6 COL18A1 LYAR PSAP SLC7A11 UQCRC2 PSMB7 FN1 TMEM132B BRK1 SDHC ZIC3 SLC7A1 ASPM C14orf119 C12orf57 XBP1 S100A11 CUZD1 CRABP1 DNAJA1 THY1 LMNB1 MACF1 ATP5PD CCT7 PPP1R14B RTRAF PSMA2 TNNT1 NDUFS5 PHGDH XRCC5 MT-CO1 ATP13A3 TMA7 ST13 TKT NDUFS4 ATP5F1C PHPT1 ECI2 L1TD1 TNRC6C TMBIM6 CBR1 STMN1 MAGED2 TRIM24 EIF4B SKP1 SDCBP RABGAP1L EIF3E AURKA DCTN2 TOMM5 TUBA1B PPIA SFRP2 SEPTIN11 MT-CO2 ZNF428 DSG2 ATP5F1A CCDC85B CITED2 COPS6 SCG3 TM9SF3 BCAT1 AKAP9 CELF1 TPM1 PDIA6 MDM4 PXDN GABARAP MYO6 EIF6 PSME2 SF3B6 AP1S2 TOP1 GLDC DUT CKS2 CCNG1 NASP CKB PSMB3 GANAB PHC1 UGP2 LMAN1 PFDN6 NUSAP1 NR6A1 SSB COPS3 YWHAE ADCY2 OTX2 SNRPA1 NFE2L1 JADE1 MYL6 RBPMS2 PDLIM1 KRT8 CD81 KRT19 BOD1L1 DST MORF4L1 ILF2 COX6C SMC3 PDIA4 DDIT4 IFITM3 HSP90AA1 PSMA3 PIM3 JARID2 HSPA8 RTCB FADS1 MDN1 RBM8A POLR2J3 CLDN3 EPCAM ZFP36L1 MT-ND1 FAM50A MDH1 HNRNPF SOX4 CHD4 PRDX2 COPZ1 NKTR MT-CO3 DHCR24

Column: Table1.XLSX-iPS_merge_MAST_1-Unnamed_0
Caption: Click here for additional data file
Genes (1414): SYNGAP1 INTS6 RAB1A UGP2 FSTL1 PLA2G12A MIX23 MRPL13 GLOD4 PRPF31 WRAP53 DHPS GSN ANXA2 ADGRV1 IMPDH2 TYW5 TUBB2B VPS35 SSBP1 CTSV ANKLE2 MICOS10 SALL2 HSD17B10 RBM47 PSMD4 PRDX6 PARP1 CHPF RAB18 NDUFS6 SEC63 NDUFC2 PPP1R7 DBI POLR3G CLIC1 BANF1 SUGT1 NARS1 MPLKIP FLVCR1 SOX2 ALDH16A1 AUTS2 PDIA3 RIC3 MYG1 TUBA1C RDH11 ECHS1 SPEN XRCC6 TMBIM6 NFE2L3 UBL5 MEAF6 KDM5B CCT8 CELF1 NAA50 PSMB4 SLC25A4 ZSCAN10 TACC3 ZNF519 MPZL1 ZNHIT3 CHLSN COPB2 ATP13A3 HIGD1A SNRPD1 ACOT13 SLC4A7 PPIA ACTB TMEM126B POLR2K CCDC47 CREB3L2 LSM3 HLA-C CLNS1A COPS8 EPRS1 RAB3B PTPRG PYCR1 MTMR9 UTRN RPL22L1 SEMA6A COPS6 KPNA6 CMSS1 ADI1 SUPT4H1 YWHAZ SEPHS2 AKAP9 CNN3 DHTKD1 XPO1 LAP3 HSBP1 TSPAN6 MAT2A KIAA0319L APIP PTPRZ1 XRN2 RRP9 KDM1A DNMT3B DIAPH1 TRIM28 KDR TPI1 CAPZB MVD UQCRFS1 EIF4A1 PSMA1 SKP1 CRMP1 SLC25A37 APMAP STAU1 DNM1 CLTC POLR2L TAF15 COXFA4 PDS5A RPL27 NUDC CACNA1A HMGA1 SCAND1 IGF2R MACF1 PFN1 INTS13 CTH KIF5B COL4A1 PSMD7 RPN1 SLC38A2 BICD1 VANGL2 SDHC SNUPN IDI1 DHX15 APP CSRP2 TET1 NHSL3 IFITM3 ZBTB8A TXNDC9 TSPAN5 POLR2A SRI DOCK7 RRBP1 EIF4EBP2 PDIA6 SUB1 THYN1 UBE2V1 PDHA1 ZNF644 FABP7 MARCKSL1 ANKRD12 TSN UXT UBE2N NAMPT LMAN1 MYL12A MRPS21 TUBB4B NUP93 AKAP1 HSPE1 HPRT1 FKBP4 BZW2 CHMP2B NECTIN2 YWHAH PSMD11 ZMYND8 RPL12 LDHA TARS1 FZD5 ZNF638 MOB4 FZD7 PRPF40A FTL ATP5MF PA2G4 PODXL RNF114 HDGFL3 MRPS6 SAP18 MRPL3 NDUFA5 MAPRE1 MFGE8 DDR1 ADAM10 REXO2 FGFR1 VPS29 USP32 ARID1B GNL3 UPF3B GSTP1 EXOSC9 ROMO1 GDI2 AATF ADSL COX6B1 PSMC6 GPC2 TALDO1 DSCC1 ZFP36L1 ATP11C ANOS1 PRRC2B CCNB2 SRP54 RARS1 PNRC2 EPHA1 WDR43 GHITM TSFM BLMH TNRC6C KIAA2013 MTREX ARID1A PCSK9 JARID2 DIDO1 ANKRD13D ASH1L PROM1 DRG1 PNN PSMD8 MMS22L PABPC4 SLC2A3 SLC5A3 TTK MDH2 UFD1 SQLE NOP56 EIF6 SC5D PUF60 MRPL27 VDAC2 GAPDH RBX1 PLCXD1 DDX18 LAMC1 ST13 CSDE1 SMARCD1 HELLS DHCR24 PSMB1 ACTR8 MAP4K4 MICU2 PPP1CB EIF1B PTMA CAP1 PLXNB2 NUCLEOLIN SLIRP ZWINT NDUFS3 DDX17 EIF4E2 CHEK2 SDCBP SKA2 ACTG1 S100A11 COX7B SERPINH1 LGR4 PPAN DICER1 TMSB4X DDAH2 NUDCD1 CCN2 COX6C PHC1 ADRM1 CUTC PDCD10 BRMS1 GPC4 MAGED2 MAML1 MED25 RBM6 RPS26 CHORDC1 LUC7L3 PSME1 NDUFB11 BMS1 BDH2 CDC42 FAM219B CERS6 ACVR2B TRAP1 NAE1 PSME2 GCA CD81 BCAS2 GTPBP4 PDLIM1 PLXNB1 LRIG2 EIF2S1 TUBB CCDC88A UBE2L3 ENO1 NIT2 AKR1B1 LTBP4 SREBF1 APRT CAPZA1 NDUFA6 PTMS NDUFV1 NUP37 LMO4 NDUFS2 PFDN4 KMT2B SCAP ADGRL1 ATP5PF SELENOS ERH KMT2E RDX LPCAT4 TRRAP ATP5MK RPL3 MSH2 TCEAL8 KIF1C PBX1 HSD17B4 UBE2A ZNF281 PSIP1 SRSF7 DCAF13 MCM7 ATP5MC1 POLR1F TUBA4A NDUFB10 MTDH NDUFAB1 TMEM41B YWHAB TMSB15A PTPRF PSAP PSMG2 SAFB USP9X NT5DC1 POLR2F PEX26 SLC1A5 BLVRA GSTO1 DCTN6 NDUFA13 COPS3 EDF1 SUMO2 GTF2H2 MRPL21 ELOVL5 MPHOSPH10 ZNF397 PSMC1 SUMF2 VDAC3 DNTTIP1 ASCC1 RSL24D1 ITGB1 EP400 CCT3 TBC1D1 CCNA2 SMARCD2 ATP5F1B CTSD PCYOX1 CDH1 ANP32B FAM50A GAR1 SARNP PSMC5 SRP14 SELENON GIT1 NDC80 POLR3K VCAN DCBLD2 TAF1D EFR3A SH3BGRL BOP1 LRIG1 TMEM259 CDCA7 ATP5IF1 HNRNPA2B1 BAG2 PTPN4 HSPA4 GADD45GIP1 CRABP2 AFDN PLD3 COMMD10 COX5B NANS MAD2L1 EVL MINDY2 ARGLU1 STIP1 NARF CCNK ANKRD17 EIF3H DBN1 ATP5MG AP2S1 LGMN POGZ GMPS LRP1 UBE2S CCND2 ESF1 TCP1 TUBB2A PPIH PSMA6 HSPA8 STX16 RPL38 KLHL7 COPE ENPP1 CALM1 AIMP2 TRIO KHDC4 HCFC1 KANSL1 TNRC6A CAPN15 CANX SNRPB2 ATP2B1 DCTN2 SAMM50 HNRNPL FLT1 SMARCC2 LRRC75A GANAB SYNE2 KIF23 RBM8A WDR74 SNRPG UTP15 EXOSC4 HMGCR PSMD6 XPR1 RNF145 GPX8 SF3B2 RTF1 PSMB6 HYOU1 HSPA1B DDX11 NELFE HJURP DAG1 CMAS KTN1 IGF1R ATP5MJ SEC23B WDR75 RAB5C LARS1 PSMA2 PNISR TERF1 CDH2 TFRC TTC9 CIRBP MRFAP1 EIF4B BRK1 CFL1 TRIP6 HSP90AB1 TRMT112 SEC61G MFAP1 GFUS ENY2 DNAJC8 PXDN CYCS DAPK1 ITGA6 UCP2 RFC2 TMED9 UTP11 POMP CETN3 AGPS DYNLL1 MORF4L1 PPT1 ADH5 LARP1 HDGFL2 ALYREF JMJD1C SPTAN1 PSMD3 AKAP12 LPP LRRC8A PRRC2C SPARC ADSS2 DHCR7 CSNK1E ACAT2 PGAP1 NUSAP1 XRCC5 C19orf25 RSRP1 TUBB3 ASPM ASH2L TAOK1 PTCD3 FN1 CDC123 RTCB SLC33A2 PSMC2 DHX33 RNF5 ZNF106 UBA2 CCDC25 IDH1 CAPG SNRNP70 CKS2 SF3B1 UNC5D CCDC150 PSMA5 CALM2 SMS ITPA NOTCH3 RFC3 LAMB1 IRX2 CTSC EIF3B FZD2 NGRN FASTKD4 EIF3E TRIP11 PRSS8 CALR SNRPD3 MRPS34 TTC14 HOOK2 RCN1 SERPING1 MT-ATP6 SUCLA2 SNRPF NOP58 AHSA1 VMP1 HSD17B12 SEC11A GPT2 RARS2 PITPNC1 STMN1 FKBP10 MRPL9 SUPT16H CCNC ATP5PB MORF4L2 PSMD1 PRDX5 C6orf62 RRP1 SNW1 ATCAY ARPC4 YWHAQ GPATCH2L GRIK5 AURKA PPIL1 ERAL1 PIAS2 FGD4 PPP2CA SHC1 ATP5PD HSPA9 ANKIB1 TMEM245 RUVBL1 SREBF2 SCD UBE2V2 HMGB2 ELAVL1 CNOT7 C14orf119 HSPD1 ACTL6A HDHD5 GABARAPL2 MFAP2 SF3B3 PTOV1 ANP32E ITGB5 STK24 SNRPB GRN NDUFS4 NPTX1 CDH3 MYL9 PRDX1 FABP5 NIFK USP14 MAGT1 SERINC5 ATRX UQCRC2 FOXP1 SMIM26 GJC1 EIF3G PPP4C BYSL DPM1 CRLF3 PLPP3 ATP5F1C H2AZ1 DNAJC17 KIAA1549 JADE1 RPS21 NDUFV2 UBC FARSA LAS1L ANKRD11 PSMB3 NUP210 SLC16A1 TUBA1A SPAG9 GJA1 TENM3 PPA2 ADGRL2 CPT1C AGO3 CINP EIF4A3 TRAPPC2L LDHB MIA3 NME1 RTN4 BTG1 PRMT5 EBNA1BP2 PSMD2 MSH6 CKB SYT1 PRKDC LMNB1 SMAD2 C1D WIPF2 CEP350 HNRNPA3 LBR SPTBN1 PSMB5 CSE1L MRPL51 DGCR8 SCAI ALG8 SACK1D HAUS1 DST C9orf78 TMED3 ATM BLCAP TUG1 PAICS RAB2A DYNC1LI1 CASP3 SCAF11 TRIR DDX24 OGA CYC1 USP9Y MYL6 NDUFAF4 JPT1 GABBR1 DDX39B EMC10 PFDN6 PSMA4 FERMT2 GMNN ZNF322 APC LENG8 TRIM56 SRSF9 EMD LRP6 PRRC2A TCF3 ARF1 NDUFB1 SNRPC RIMKLB HSPA5 MT-CYB SLC38A1 ATG101 CSTB TBCB MRPL19 PDPR TM9SF3 TSR1 EIF3I RTRAF GNL2 ERBB2 DLGAP5 PSMD12 TASOR2 MRPL34 SNRPA1 PCCB IFT27 RANBP1 PLRG1 TATDN1 ACACA DCTPP1 MTHFS SS18L2 PFDN2 UBE2C RHEB VRK1 MT-CO3 SPAG7 FKBP1A PAK1IP1 SOD1 AGO1 ILF2 HSP90AA1 CDK2AP1 ROBO1 OLA1 ZIC2 ZIC5 THOC7 SLC25A3 SF3A3 TMTC3 HNRNPA1 ARPC3 PHGDH MAP1B LDLR PDHB FDPS PRDX2 ARHGEF10 UBE2G2 DNMT1 CDK1 ANO10 ECH1 SAAL1 IDH3B CCNB1 ITPR2 TCEA1 ATP5PO FGFBP3 PTGR1 IARS2 DDX27 MRPL15 DDX21 COL26A1 RAB7A ADCY2 GLG1 RBM42 BZW1 CCT4 CEP152 DPY30 GRAMD1A HMGN4 TM9SF2 NSD1 UBE2T PSMB2 MRPS23 CCNH XBP1 ATXN2L PPP1R15B XPO6 NPM1 EIF3M UBB ERBB3 SNRPE PKM CLSPN HLA-A SNRNP40 GDF11 HHLA1 FRAS1 PILRB TRAPPC4 LAMA5 COMMD4 GNAI3 MT-ND1 PPA1 BCL11A YLPM1 SPAG5 SLC25A36 STAT5B BOD1L1 PHACTR4 PUM3 GNPTAB PDZD8 ESYT1 TAGLN2 PDCL3 EIF4E ZNF141 TMEM161A MAGOH RBBP7 PTK7 COL18A1 MDM4 SRRM2 RAN NFE2L1 CCT6A THRAP3 ANKFY1 CAPZA2 BRIX1 SLC6A6 RPN2 FXR1 CHMP2A DUT IWS1 PCDH1 TCF4 MTCH2 LZTS3 SIRAL1 RNF213 USF2 LSM6 JAG1 ZNF431 C1QBP SPTLC1 SLC7A3 IMP3 GATAD1 SERBP1 EIF2S2 RANBP2 NEFM PMPCB NOP53 HNRNPA0 AGO2 MIS18A PSMC3 ATXN10 IMMT SNX3 CHD1 NOL7 ATP1A1 H3-3B UTP18 BMPR1A COX16 TXNL1 ZFYVE21 PDCD11 GGCT UCHL1 ECI2 C12orf57 ZNF91 PRDX3 STT3B MTX1 KMT2A KIF22 BTF3L4 COL6A1 PSAT1 PSMD13 MRPS26 EMG1 TPMT STRAP KPNA2 CHD8 AKIRIN2 FAM222B NDUFB7 BSG ROR1 EEF1E1 TIMM50 PEF1 POM121 TSLIG3A POLR2J3 TMEM230 KRT19 BTF3 PPID SRSF3 TPBG TMX2 CCT7 VCP KMT2C MRPL2 CTPS1 PCLAF MRPS30 RERE SSB WASL RNF220 UBL7 MRPS22 FKBP3 OAT EXOSC7 LSM4 HARS1 NDUFS5 GABARAP RHOA TOP2A ANP32A CCN1 MARCHF6 NDUFA8 SRP9 WAC HLTF PSMD14 FZD3 FOXN3 HNRNPM ZNF121 C11orf58 FADS2 USP22 PRMT1 CKAP4 POLR2H CHCHD10 TSR3 FAM217B SLC7A8 VDAC1 NKTR VPS26A TP53RK APEX1 ADAM17 SRP68 CDK11B WSB1 ISG15 CENPW IGDCC3 TOMM22 IQGAP1 WDR46 HERC2 GPM6B ENOPH1 FAM120A IREB2 LIMA1 B3GALNT2 SMC2 RPP30 EXOSC3 TYMS SPG7 APOE MT-ND3 LRP8 GGA1 PHF3 POU5F1 SEMA4C S100A10 SSR1 FAT1 PARK7 CALU AAMP NUDT3 ATP2A2 CHML SYNGR2 ZNF714 MPHOSPH6 PLSCR1 PPAT NSD3 SPATS2 PHPT1 SF3B5 RAB11A HNRNPD GSPT1 PABPN1 EIF2B3 ABRACL VSNL1 LRRN1 RRP1B LRPAP1 BTBD7 SNU13 GPRC5B DYNLRB1 PIM3 FARSB SMC3 HDAC2 RAC1 ANXA5 PTPRA UNG FH VCL MRPL47 PSMC4 CDC37 NDUFA1 SETD5 FDFT1 VLDLR SETD3 TXNDC17 GSE1 DYNC1H1 TMEM87A N4BP2L2 NDUFB3 ZKSCAN1 COL1A2 GOLGB1 EMC1 ARF4 PAPSS1 CCT5 COPRS RSL1D1 DAD1 SEPTIN7 NSFL1C HMGB3 NASP PCNA SORT1 HNRNPK GLDC RNF149 BCCIP HBD SLC7A11 KIF5C PFDN5 PGAM1 TGOLN2 MEX3A CARS1 DNAJA1 H3-3A ZNF318 CACNG8 HELZ ACTN4 BEX1 WNK1 DNMT3A ATIC SV2A ATXN2 FADS1 SLC25A5 FANCI MT-CO1 MT-ND5 TNRC6B SORL1 CRNKL1 GALNT2 YIPF6 NLGN4X CDC20 FLNB CDCA7L EPCAM NOPCHAP1 CCT2 DCPH1 ESD DDX39A COPZ1 ARL1 EPM2AIP1 MCM6 SEC62 PIF1 IQGAP2 TBL1X XAB2 GRID2 MSI2 GOLGA4 SMAD5 MYCBP TRAPPC1 MED21 MAP7 KGD4 MRPL50 SF3B6 WDR18 MRPL28 NPM3 RAP1B POLR2G ECHDC1 PPIL4 ATP5MC3 DDX5 MYCBP2 HMGB1 CS AKAP8L SLC39A6 SLC3A2 HSP90B1 ATP6V1D PTAR1 DLG1 TTC17 EXOSC8 CUX1 CRTAP PTGES3 PMF1 GLUL QKI NOTCH1 AASS LSR NOC2L VPS72 SLC39A10 NDUFA3 RAB13 TAGLN ARL2 PSMA3 CCDC14 CDK10 TXN KRT18 MDH1 ATP5F1A CLU QSOX1 SEPTIN2 CRABP1 MT-CO2 TMEM94 ZNF292 TMEM165 TMED2 CACYBP TOMM34 SPRY2 MCM3 SUGP2 BAX PDIA4 SNAP23 CKS1B PSMB7 PCBP2 HAT1 PET100 HACD3 SEC31A COL4A2 BAG6 SFRP1 F11R MKI67 CLN8 VEZT FTH1 AKT2 EIF3K CLTA DSG2 SF3B4 TUBA1B FLNA RPA3 RPL35 ASXL2 USP39 PLCG2 BUB3 PTTG1 NOSIP SCP2 RUFY3 TPRKB APLP2 KRT8 MT-ND4 GLRX3 UBA52 MRPL39 NDUFS8 YARS1 AURKB B4GALT5 CARM1 TCEAL9 CD46 SPC25 ADGRA3 HNRNPF TMEM11 SUMO1 RB1CC1 SEPTIN10 TOP1 SART1 IK HACD2 SFXN5 SEPTIN11 HNRNPR EIF5A COL9A3 CHD4 SLC2A1 SLC7A1 MT-ND2 EIF4A2 PGK1 CYP2S1 ARL3 NUTF2 RPS12 AGPAT4 ACSL3 MND1 IPO9 FBLN1 KPNB1 UQCRB TKT POR AP2M1 YWHAE SBK1 PHB1 CENPF PCNX4 MYL12B SLC39A14 MRPS9 PARL NR6A1 USP7 RPP40 HUWE1 AUP1 UBXN7 CD276 HNRNPH3
